Paper: PMC7788777
Source: Rummagene, which extracts columns of genes from supplementary tables. Genes are given as human symbols even where the study used another organism, and not in the table's order.

Column: 13072_2020_376_MOESM15_ESM.xlsx-Ribosomal_proeins-ID
Caption: specific functions like sperm motility, spermatid differentiation and sperm-egg recognition (Fig. 6d; Additional file **15**)  Additional file 15: Table S13. GO enrichment analysis of the H1T2 IP/MS identified proteins. Excel file related to Fig. 6c: GO analysis_DAVID_ Sperm related functions
Genes (32): MRPS23 RPL26 RPL13A RPS25 RPL27 MRPL11 RPSA RPS14 RPS13 RPL6 MRPS15 RPS2 MRPL41 RPL8 RPL23A RPS9 RPL31 RPL7A RPS3A MRPL2 RPL21 RPS18 RPL13 RPL30 RPLP0 RPS3 RPS16 RPL36 RPS19 RPL23 RPS4X RPS8

Column: 13072_2020_376_MOESM15_ESM.xlsx-mRNA_binding-ID
Genes (30): SNRPD2 HSPA1A PSPC1 SFPQ PTBP1 HNRNPH1 SNRPA1 HNRNPK PSIP1 FIP1L1 PABPC1 CPSF7 YBX1 DDX5 DDX39B HNRNPA2B1 NUDT21 KHSRP MATR3 HNRNPA3 HNRNPC SNRPB PTBP2 HSPA8 SNRPD1 HNRNPM SNRPD3 SNRPA HNRNPA1 EIF4A3

Column: 13072_2020_376_MOESM15_ESM.xlsx-Sperm_motility-ID
Genes (5): PGK2 ROPN1 TEKT2 GAPDHS AKAP4

Column: 13072_2020_376_MOESM15_ESM.xlsx-Spermatid_differentiation-ID
Genes (14): ACRBP TCP1 HMGB2 NECTIN2 DLD HSPA2 FABP9 GAPDHS PDILT ROPN1 YBX2 SYCP3 H3-3B ODF2

Column: 13072_2020_376_MOESM15_ESM.xlsx-Chaperones-ID
Genes (12): CCT3 TCP1 HSPA8 HSPB1 HSP90AA1 CALR SERPINH1 HSPA9 CCT4 P4HB HSPD1 HSP90AB1

Column: 13072_2020_376_MOESM15_ESM.xlsx-Sperm_egg_recognition-ID
Genes (11): CCT8 GLIPR1L1 CCT4 TCP1 HSPA1A CCT3 PRSS37 ACR HSPA1L CCT7 CCT2
